Paper: PMC10970097
Gene lists read by software from the paper's tables and supplementary files (Rummagene). Names were converted to human gene symbols, whatever the organism studied; row order is not kept.

Column: ijms-25-03178.nxml-Table_1-Gene
Genes (8): AKT1, PTEN, AKT2, PIK3R1, PAK4, PIK3CA, IRS2, PDK1
